Paper: PMC12027903
Gene lists read by software from the paper's tables and supplementary files (Rummagene). Names were converted to human gene symbols, whatever the organism studied; row order is not kept.

Column: ijms-26-03785.nxml-Table_1-Gene
Genes (6): ACAN ALPL COL2A1 FABP4 GAPDH RUNX2
